Paper: PMC9415135
Gene lists read by software from the paper's tables and supplementary files (Rummagene). Names were converted to human gene symbols, whatever the organism studied; row order is not kept.

Column: viruses-14-01687.nxml--Gene_Symbol
Caption: top 15 genes showing the highest fold changes are listed in Table 2 and **Table 3**  Top 15 most highly downregulated genes ranked by decreasing fold change in expressionARXSPTSSBTNMDS100A14CDHR1HTR3ACB2H6orf52CCDC85ATENM4PLEKHS1ZC2HC1BRERGART4PLEKHB1ANGPT1
Genes (14): PLEKHB1, ANGPT1, ARX, ART4, TENM4, HTR3A, CCDC85A, TNMD, S100A14, CDHR1, ZC2HC1B, RERG, SPTSSB, PLEKHS1
